Paper: PMC10897911
Gene lists read by software from the paper's tables and supplementary files (Rummagene). Names were converted to human gene symbols, whatever the organism studied; row order is not kept.

Column: mmc1.pdf-2-RBPs
Genes (14): HNRNPK, FMR1, PCBP2, G3BP2, SRSF2, SAMD4A, SRSF10, LIN28A, FXR2, MSI1, HNRNPH2, SRSF1, ENOX1, CNOT4

Column: mmc1.pdf-2-Unnamed_1
Genes (11): FMR1, HNRNPH2, SRSF1, HNRNPK, G3BP2, SAMD4A, SRSF10, PCBP2, SRSF2, CNOT4, FXR2
